Paper: PMC12143341 (part 6 of 8)
Gene lists read by software from the paper's tables and supplementary files (Rummagene). Names were converted to human gene symbols, whatever the organism studied; row order is not kept.

Column: mmc4.xlsx-3_Signature_-_Expanded_NR-Unnamed_2
Genes (1384): PRPF38A, ANKRD44, TCP1, POLR2E, IL16, CORO1A, USP36, ACTN4, IDI1, LAPTM5, SP140, IER2, LITAF, OXLD1, PDE3B, TMEM258, TMEM14C, LCK, RNF166, KLF3, DYNLL1, POLR2G, ARL5A, SASH3, SOCS3, PRDX3, CMC2, COX7A2, STOM, PRF1, MYLIP, RNH1, SSBP1, BBX, CTSW, RIN3, VPS29, SRSF4, WNK1, PPM1M, CAP1, RGS10, GLUL, STARD7, EMP3, METAP2, WBP11, IL7R, ANAPC16, EIF5A, KDM6B, RBL2, MAP2K3, PKN1, ERP44, NDUFB10, PRDX5, CALCOCO2, GZMB, TNFSF8, PTPN1, RECQL, TSPAN5, TOX, MAPRE1, TUBA1B, CIRSR, TESC, PRKACB, SURF4, SLF1, BLOC1S1, SDHB, PDCD5, AKAP11, CCM2, NAA38, TAF7, AHNAK, RAB10, DYNLT1, AURKAIP1, ADH5, SAP18, CD96, TRAM1, RASSF1, PTPN22, H2AX, STK10, ATP6V0D1, POLR3GL, MRPS34, TAGAP, SARAF, COG5, ATXN2L, GLUD1, HSD17B11, FOXN3, VOPP1, GPR25, SIT1, PWP1, GPR68, ATP6V1G1, ADD3, CHST11, OSTF1, IFNG, PHB1, SIRPG, RSRP1, RNASET2, FOXP1, PAM, UQCRFS1, ADGRE5, XCL1, HMGN3, ANXA2, HNRNPDL, GPSM3, RAP1A, SUCLG2, HSPH1, ZNFX1, PKM, ARPC4, SP100, RBM39, CKLF, CHD3, FAM133B, MITD1, PTBP3, IKZF1, CCDC14, IRF1, CAPZA1, CCND3, TSPO, GMFG, ANKRD10, PPT1, TMEM123, TES, COX6C, TSPAN32, APOL6, FUT8, CARHSP1, RGCC, ZEB2, SNRPB2, MYADM, ZFP36, FAM120B, S100A10, SON, PRKAR2A, H2AZ1, GFI1, BCL2L11, PSMF1, VAMP2, WAC, CAPZB, CCDC59, HACD4, ZNF331, SUMO3, SP110, SPP1, DNAJB4, RNF125, MAX, PARP4, PDCD4, PRDX6, FLT3LG, ASB2, SDHD, RBM3, FAM50A, NARF, ZNF862, TBX21, ARHGEF3, RBCK1, MAP7D1, CLDND1, ACP1, LRRN3, CCSER2, IQGAP2, UFC1, JOSD1, SDF4, LAG3, LDHB, KLRD1, ZYX, HLA-F, PIN1, RASA1, TUBA1A, ID2, ZFP36L2, RABAC1, TBCA, RASGRP1, DPYD, PLAAT3, ATG3, CDC42SE1, HADHA, CD58, R3HDM4, RNF19A, GPRIN3, DRAP1, SETX, YTHDF2, DR1, VMP1, ANXA6, COPE, CLIC3, TUBA1C, CDKN2A, PAG1, PIN4, HSPA6, RAB29, CD63, OGT, PREX1, CALM3, EMC4, ARHGAP25, NIPBL, REST, MANF, TRAF4, NR3C1, COX5B, IDH2, BIRC6, NDUFA3, SUPT4H1, CHCHD10, EIF2AK2, PPP2CA, RNF10, IQGAP1, PSMC4, FAM120A, DDIT3, ARL6IP6, STMN1, NDUFB6, H3-3A, COMMD7, RNASEH2C, NDUFA13, NUCKS1, NR4A1, ARL4C, CNOT2, CXCL13, PRPF40A, INPP5D, SLAMF6, KDM2A, HSPA5, FBXO44, PTDSS1, CD53, ITGB2, TLN1, MAPK1, STAT4, RAB1B, NDUFC1, FDFT1, TRAF1, LRRFIP1, SRA1, MYL6, RBPJ, GLO1, SH3KBP1, TTC13, SNRPC, COX5A, PTRHD1, RAB2A, EIF1AX, DNAJB1, NLRC5, SMG1, ARPC1B, CD83, HIF1A, UPP1, CAST, MRPL18, GBP2, BACC1, BCL2L1, PYURF, ECI2, TMED5, GALNT1, MOB1A, FLI1, VDAC1, DOK2, JUND, BIRC2, IRF7, TPM4, UHMK1, FMNL1, CAMK4, TNFAIP3, RHOH, RSL1D1, CTSD, CREM, CD2, GADD45B, PPP1R10, NDUFA6, ITGB1, RNF145, PDE4DIP, POLR2A, SAMD9, NIBAN1, HSPB1, DDX3X, XAF1, CD44, ITGB1BP1, ZNF511, TLE5, ROMO1, RTN4, POLR1D, ANXA11, CIB1, VPS37B, KCNA3, SPOCK2, PDCD10, CRIP1, TNIP1, IFI44L, ZNF800, PPP1R15A, TMEM109, HEXIM1, TADA3, PMEPA1, GIMAP7, DYNLRB1, IKZF3, UQCRC1, CDC26, LPXN, GLIPR2, MORF4L2, PYCARD, MACF1, ARL2BP, PABPC1, RNF187, MDH2, XCL2, NDUFB1, PPP1CB, NCOR1, TYMP, PCID2, PPP1CC, EIF2S3, CBX3, SRRT, SMAD7, SNTB2, SF3A2, HMGN1, DNPH1, PDE4B, PPCS, ARHGEF1, PRKCA, GRAMD1A, NT5C3A, TMEM256, MX1, CD247, MT1F, BAG3, ZBTB20, SLC2A3, BTG3, CCDC88C, ELL2, EIF3L, TSPAN14, TMEM230, NDUFA1, MAP1LC3B, WAS, ADA, CASP4, ARLN, RAB6A, COX20, HPS3, PRKCH, GNPTAB, INSIG1, CHORDC1, IGFLR1, FAM177A1, NICOL1, GABARAPL1, MGP, MYH9, STIP1, H2AZ2, ANAPC11, TMCO1, POLR2J, VIM, BRD4, TMEM243, MAP4K1, TBC1D5, ACTR3, CREBZF, GBP4, NFKBIA, PLSCR1, CYLD, YWHAE, SIRAL2, CSK, CNN2, IRF2BP2, DDX5, ERAP2, STK17B, PPIB, NINJ1, PIM2, JMJD1C, NAMPT, PARP14, IL2RG, KTN1, SEC61B, SLC7A5, CRIM1, FOSL2, APBB1IP, TBC1D10C, ODC1, DIDO1, MYL12B, KLRB1, SF3B5, COX17, CHD2, BTN3A2, PPP1R14B, DERL1, PDIA6, MZT2A, TBCD, KMT2E, CD27, EIF4G2, TMED2, RWDD1, FBL, LMNA, BAX, ADRM1, ADAM10, CDK6, OSBPL8, RNF181, ATP6V0B, EIF3F, PTPN4, TUBB4B, EIF3A, DCP2, VASP, FKBP4, CABIN1, LTB, MVP, TTN, RAB8A, KLF2, MYO9B, PSMA7, CTBP1, HSBP1, DAD1, LY9, YWHAQ, SPN, ARPC2, ANXA1, PSMB2, PCBD1, YBX3, SEPTIN1, DDT, DENND1B, GYG1, RAB18, ATF3, ZBTB1, S100A11, TRIM22, GLIPR1, PSMD14, MAT2A, NDUFB3, UBE2I, MAP4, ARID5B, CSTB, TRA2B, UQCRH, HLA-DQB1, DUSP1, ZAP70, ZFP90, VAMP8, NAA50, SLFN12L, ATF7IP, CNBP, CTSA, G3BP2, PPP6C, FIS1, SMAP1, NME3, GBP5, CD55, NDUFA12, CITED2, SNRPB, PPA1, PSMB6, RUNX3, CHST12, NDUFA5, RASAL3, FGFR1OP2, EIF3M, CD164, GZMM, NFATC3, RALGAPA1, RBM4, SORL1, PPP1CA, HMGA1, ALDOA, PRKAR1A, TMC8, ARHGAP15, CCT8, UBE2L6, SYTL3, CD6, TNFSF9, EIF4H, ST8SIA4, LTAP1, LGALS3, CCDC107, SYNE1, SUMO2, SLA2, HEG1, PABPC4, CPNE1, DBI, ARHGEF9, POLD4, EMD, IFRD1, NAA10, LDLRAD4, POLR2L, PHC3, S100PBP, CLTA, TTC3, ARPC3, ANKRD28, TOMM22, TMEM248, PSD4, NUCB1, AFF4, ATP1B3, CNOT7, CHD1, CBLB, PDS5A, TRAPPC1, AZIN1, GNG2, KLF9, ZBTB38, EZR, PGAM1, BCCIP, PSME1, SYTL2, HLA-DRA, SKAP1, NUDT4, SF3B6, TSC22D2, HMGN4, PTBP1, SKA2, GOLPH3, CCT4, PRKX, ARHGAP9, ETHE1, SNRPG, LASP1, AP2B1, PSMA6, NOP56, MYO1G, TMEM9B, MSN, TMOD3, BTN3A3, FUBP1, SLC2A8, NOSIP, MATK, SYT11, TALDO1, NFKBIZ, NDUFB9, CLTC, FAM174C, UQCR11, COPS2, FOSB, ALOX5AP, PBXIP1, RHOF, PRDX2, EOMES, ZFAND5, TWF2, ELOVL5, PTK2B, LEPROTL1, MPC2, ETS1, IL6ST, NDUFB2, SAMSN1, CST3, ATP2B4, PPP5C, PARVG, NDUFB7, PARP9, ATP1A1, UBL3, LIMD2, GZMH, SCP2, PTMS, MAGOH, TGFBR2, SEL1L3, CD5, ARF6, GPBP1, IFITM3, UBL5, EMB, SAMD9L, CCND2, ATP8A1, ARAP2, MAN1A2, ATP10D, YWHAH, LAMTOR4, GPR174, CLSTN3, B3GNT2, RAP1GDS1, MAZ, CELF2, ITGA1, CKAP2, SYTL1, GNG5, BRD2, PSMB9, STRAP, SLIRP, LSM2, GSTK1, ASF1A, THEMIS, MDFIC, TAPBP, SHISA5, SNRPF, CSNK1D, SMCHD1, PLEKHA2, RILPL2, N4BP2L2, TBC1D4, BZW1, NOP10, SPPL2A, CXCR6, MRPL52, GHITM, MPC1, ENSA, ADGRG1, CD46, LSM3, ATM, BLOC1S2, RORA, CLTB, SMS, CDK17, DNAJC19, SAT1, CYCS, PARP8, NAPA, CANX, COX16, FLNA, TMEM165, TRAF3IP3, ENY2, GNAI3, NDUFS6, ATP2A3, KMT2C, LSM7, ZFP36L1, FKBP1A, TPST2, KDSR, COX7B, BTG2, HERC2, CYTH4, SRSF10, ATF4, CD48, TBC1D1, AAK1, ZNF207, C6orf62, COMMD8, P4HB, ORMDL3, NME2, IFI16, MT1X, CLIC1, RAB37, SCAF11, HLA-DRB5, HNRNPM, CD8B, ACAP1, ZC3HAV1, SFMBT2, PHB2, ERCC5, AUTS2, GPR183, SLC20A1, MGAT1, NCF1, IDS, MRPL47, EVL, OAT, LCP2, CACYBP, EIF5B, SLC27A2, MRPL51, INPP4A, TM9SF2, DZIP3, SSU72, HECTD2, JMJD6, PSMB1, SRSF1, C9orf78, SFXN1, SRSF3, MAGED2, CYRIB, PPP1R12A, RAP1B, PSMA5, LAT, RBX1, PSME2, PDE7A, PLAAT4, EEF2, SAFB2, LIME1, PTPN6, IL21R, SQSTM1, PARP15, PTPRCAP, ARF5, IRF3, GPATCH8, GSTP1, ATRX, UFM1, IGF2R, PLIN2, FYN, PIK3R1, BIN2, NAP1L4, CHURC1, DBNL, CPOX, PCNP, HOPX, LDHA, RGS2, NEDD8, BRK1, DDIT4, BLTP1, EFHD2, CASP1, AKIRIN2, USP34, TANK, LYAR, DUT, CD99, CLK1, PLEC, RAB11A, CYTH1, PLEKHB2, CSRP1, METTL9, MBD6, GIMAP6, SH3BGRL, FKBP8, GSK3B, CCNL1, ZNF683, ISG20, COXFA4, RANBP2, SEC61G, GIMAP4, EVI2A, MRPS6, TNF, SLC4A7, CTDSP1, ORMDL1, RNF213, CASP8, TAOK3, FBXO7, PRELID1, NDUFS8, ZNF90, CD9, RHOC, NKTR, RBMX, ZNF638, DAZAP2, SRP19, BST2, GCNT1, IL2RB, MT2A, MLF2, JUNB, SERTAD1, FDX1, CYFIP2, SRSF5, SLC3A2, JAML, CYB5R3, MT1E, ANXA5, TMEM43, MIDN, NUDC, DDX18, TPI1, RALA, UBASH3A, FKBP5, CKS2, CAPG, NDUFS5, CDC37, TUBB2A, ADIPOR1, SUPT3H, MRFAP1L1, SUN2, FKBP11, USP15, CD52, GCHFR, HNRNPH3, TNFSF10, ITK, ARHGAP4, MIEN1, APOBEC3G, BIRC3, MYL12A, ERH, BCL2, PRRC2B, SYNE2, CD84, AHSA1, RSBN1L, AP2S1, NCOR2, RBBP4, PIK3IP1, ISCA1, DDX17, MBNL2, DOCK8, TKT, MYO1F, ARPP19, MPHOSPH8, OXNAD1, NFE2L2, BAZ1A, NHP2, PRNP, CHMP4A, VDAC3, STX11, GNLY, CCNH, ADRB2, MLLT3, TPM3, STAT1, ARL6IP4, PCED1B, CD82, SAMD3, AUP1, CDC42EP3, ANXA2R, ITGAE, PTGER4, PSMC5, MAD2L2, EIF4B, SERBP1, MRPL20, KPNA2, STIM2, VPS26A, PDCL3, ANKRD36, HLA-DQA2, NHERF1, PPP2R2B, LGALS1, ACTA2, FAM32A, PYHIN1, BANF1, TXN, BHLHE40, HMGB2, MCL1, NR4A2, SOD2, SLC75A1, HNRNPA0, PTPN7, SF3B4, CMTM3, CISH, B4GALT1, ANAPC5, CSNK1A1, APOBEC3H, SRP9, COPZ1, YWHAB, JUN, YTHDC1, PHYKPL, ATP6V0E2, NXT1, EML4, TMX1, AKNA, PSAP, GZMK, SLC25A6, RNASEK, ATP6V1F, IRF2, HSPA1B, PTTG1, SS18L2, SUB1, GNAS, ADAR, PTP4A1, RABGGTB, LRBA, YWHAZ, ITGB7, DOCK10, GRAP2, ARHGDIA, MTPN, SNX3, YIPF4, MIF, SUMO1, PCSK7, LUC7L3, JTB, WIPF1, TNFAIP8, LENG8, YBX1, ISG20L2, DEF6, RNF138, CSDE1, EIF3E, VAMP5, NDUFV2, CISD2, PSMC1, HM13, PARP1, UQCRC2, PPM1K, ADGRE2, CHMP5, API5, CCNK, TOX2, SSNA1, UBE2L3, USF2, WDR1, IER3IP1, MKRN1, IFNGR1, TIA1, HLA-DQA1, SCML4, RAC1, HERPUD1, CORO1B, EXOC2, MGAT4A, PA2G4, NDUFB4, ARRB2, DDX39A, IFI27L2, GPR65, PPP1R18, KLRG1, AIP, EMC7, OCIAD2, REEP5, FAS, TUBB, EIF3D, TBCB, TSC22D3, CCR5, COX7A2L, PSMB10, PHF11, APOBEC3C, ARPC5, OPTN, KLRK1, LNPEP, IKZF2, ST3GAL1, EWSR1, LY6E, ARIH2, ARID1B, KPNB1, CAMLG, PGK1, KRT10, HNRNPH1, RESF1, MX2, COX6B1, LSP1, ARHGAP18, GCH1, SAMHD1, NEU1, CDKN1A, S100A6, RNPS1, BATF, SLC38A2, TASOR, ABI3, TNFRSF1A, NDUFS7, SLFN5, GPR15, ATP2B1, FKBP2, SNRNP200, COPS5, PLEK, TTC39C, TAP1, SH3BP2, NDUFAB1, UBLCP1, CD69, GTF3A, UBE2J1, HIGD2A, LSM5, SH3BP1, SCAMP2, TCIRG1, RNF139, PITHD1, IL10RA, UQCRQ, HMGN2, RARA, RNASEH2B, ANP32A, ZNHIT1, ECH1, AOAH, NMRK1, BTN3A1, MICOS10, CD47, SNRPD2, EGR1, SNRPA, S100A4, OSTC, PET100, MGST3, PLK3, ENO1, NKG7, BPTF, NFATC2, ACP5, NDUFV1, PERP, RNF7, SLC2A4RG, CAPZA2, RANBP1, IRF2BPL, BCL3, GZMA, CTSC, HERC1, IFI6, PNP, ABRACL, UBE2D1, MAP3K8, TGOLN2, WDR74, ITGA4, SOCS1, USP8, ZFAND2A, CALR, MT1G, TMBIM1, DDX46, C12orf75, BSG, ISCU, HMOX2, BAG1, PHF20L1, TRABD, MORF4L1, PHLDA1, SEPTIN9, RBIS, PSMB8, MED10, ABT1, CDC42SE2, SEMA4D, ACAP2, TNFRSF1B, IFT25, YME1L1, PHF20, ABCG1, CAPN2, HNRNPUL1, RAB5C, WDR83OS, ARL6IP5, ITM2C, HSPA1A, DIAPH1, STING1, AKIRIN1, MACROH2A1, USP24, FOS, POLR2F, VDAC2, FERMT3, U2SURP, NUTF2, ATF6B, DSTN, RCSD1, UBE2N, LAMTOR5, KCNAB2, UBE2A, EEIG1, SRM, CSRNP1, FNTA, PDIA3, GTF3C6, TSEN54, SZRD1, FASLG, PAIP2, DYNC1H1, PLP2, SPSB3, KLF6, SHFL, TAGLN2, PLEKHF1, AP2M1, ADD1, ZNF428, ITGAL, VPS13C, REL, ASXL2, YARS1, TTC14, RNF167, UBE2V1, TRIM56, MAPRE2, KLF10, ZC3H12A, IFI35, CMPK1, NUP98, PPIA, NFKB1, ARHGDIB, NR4A3, MSI2, PER1, F2R, PNISR, UGP2, ETF1, CXCR3, ARPC5L, RNPC3, ZFAND6, COX6A1, TIPARP, PHPT1, ISG15, BUD31, HNRNPC, TMEM14B, NGDN, S1PR4, NBAS, MRPL33, DDOST, TBCC, MIS18BP1, PIM1, RGS14, GUK1, SERPINB9, AMD1, ACTR2, RALY, CD3G, CASP3, RAB27A, ARHGAP30, TOP1, UBE2D3, ZRANB2, GPI, PSMA4, UPF2, CD70, SUPT20H, DIP2A, CYTIP, MBNL1, FAM53C, CCDC85B, CHCHD2, SELPLG, RAC2, GBP1, LCP1, PDCD1, SMDT1

Column: mmc4.xlsx-5_Signature_-_Baseline_Samples-Unnamed_2
Genes (576): CD3G, JMJD6, RNASEK, COX7A2, TNFSF10, SATB1, CD48, SH3KBP1, ITGB7, SCAND1, CCNDBP1, JUND, GATA3, ALOX5AP, NDUFB1, CAST, SQSTM1, SERF2, PNRC2, SRSF5, UCP2, TNFRSF1B, LAMTOR5, TRMO, LYST, DBI, NDFIP2, HLA-DRA, MRPS22, PFDN5, PDE4B, SNRPB2, SNRPD1, TRMT112, ENY2, NAA38, BST2, NDUFA3, NDUFA12, ITGAE, SRRT, MAGOH, RNF213, CRIP1, IGFLR1, PEBP1, CDK16, PMAIP1, GZMA, COXFA4, SH2D1A, NAA50, ATP1B3, GSTM2, SIRPG, DHX9, ZDHHC24, SRRM1, ARL4C, RBIS, KGD4, LAYN, SIVA1, OAS1, HSPH1, SH2D2A, TUBA1B, IVNS1ABP, HSPB1, CD7, BIRC3, ISCA1, HLA-DQA1, NDUFA13, TARS1, CCDC85B, MBNL1, RANBP2, TYMP, ACAP2, BHLHE40, TXN, PRRC2C, RTF1, IFIT3, NDUFS6, UQCRH, TMEM258, ISG20, MIF, GALNT2, SUPT3H, FAM3C, JUN, GZMM, KRT86, PIK3R1, TRA2A, B3GNT2, RGS2, DDX3X, RNF181, RBCK1, IFITM1, RNF168, CHMP5, HSPA5, HIF1A, ZEB2, SLC38A2, PSAP, TTC39C, SEC14L1, RGS1, TOB1, TALDO1, RAB8A, COX16, PRDX1, TMUB1, STAG2, CD96, MAD2L2, PAK2, SRP19, HLA-G, KRAS, BBLN, CLTB, ENTPD1, USP15, NOP56, RABGAP1L, DDX24, NT5C3A, CD82, ABCG1, C19orf53, CTSD, NBEAL1, STK4, TKT, HP1BP3, STK17A, MRPL32, HNRNPU, ATP2B4, POLR2J, ITK, PPP1R14B, GIMAP5, CHD2, ARF5, TPI1, CYBA, N4BP2L2, COX5B, SERPINB9, RNASET2, SEC61B, DDIT3, IFI27, UBA52, STAT1, FURIN, UQCRB, TSPO, MT2A, EIF4A3, TOMM7, TSPYL2, SLA, CYTIP, VPS37B, RASSF1, GRAMD1A, BSG, ATP8A1, POLR2K, TOMM5, NINJ1, XRCC6, NDUFA2, SNRPF, FAU, CARD16, DCXR, RNH1, MRPL52, METRNL, CTSH, CCR1, COX7B, AZI2, KRTCAP2, PKM, EIF2AK2, ID2, NR3C1, VAMP8, OASL, HSBP1, RFTN1, COX7C, AP1M1, PDE3B, HLA-DRB1, ANXA6, RALY, CXCR3, AP2S1, AFAP1L2, MYCBP2, TAX1BP1, C12orf75, SETD2, KLRB1, PCBP1, NDUFB7, OAS3, IRF7, PET100, UFM1, MAT2A, PARP9, PPM1K, MANF, EPSTI1, KPNB1, CD52, TMEM165, SNAP23, SAMSN1, SLC7A5, S1PR1, VCP, LSM8, H4C3, PTMS, SNU13, SAMD9L, NDUFB11, GEM, NDUFA1, TUBB4B, RBM39, RBM38, CSF1, SH3BGRL, MRPL20, SF1, IFIT1, RABAC1, SMDT1, RSAD2, KRT10, TCEA1, JOSD1, PLP2, GPR25, COMMD6, LDLRAD4, SUN2, BACC1, PFDN2, CMPK2, GPBP1, SIRAL2, CD38, SPOCK2, DUSP4, IL2RB, CDK2AP2, NICOL1, POMP, GNLY, ATOX1, TMEM256, ITGA4, MCL1, COX6C, NDUFB4, PLSCR1, CD63, RAB24, DEK, SNX9, MX1, KLRC2, S100A6, CLEC2D, MRPL33, HSPA1A, RNF145, TCF7, CHURC1, G3BP2, GZMK, SLA2, HLA-DRB5, FUS, MT1X, DDX21, EPC1, TMEM123, S100A11, PRR13, DUSP1, UQCR10, PSMD2, UXT, SAMD9, IFI16, IFITM2, EIF1AX, MTFP1, TAP1, NDUFC1, KDM6B, COX8A, NFKBIZ, NDUFA7, SON, SEC61G, GBP1, NEDD8, HOPX, FKBP1A, SUB1, IFI44L, MT1F, ZFP36, AP3S1, RBPJ, ITGB1, SYTL3, IDH2, HSPA1B, SMCHD1, PHF1, EIF1B, KLRC1, LSM3, IFI27L2, SLC16A3, CLEC2B, ETS1, TNFRSF18, NDUFB3, LAMTOR4, NDUFA11, AHI1, TIGIT, SRSF10, PSMB8, PTPRCAP, CD27, ANXA7, CXCL13, RALA, ADAR, ELOVL5, NDUFB2, HCST, DAPK2, GADD45B, TRAPPC4, ICOS, RUNX3, SOCS3, AKIRIN2, PDE4D, KLHDC2, SCAF11, PRDX6, CTNNB1, KLRC4, UBE2L6, JMJD1C, PYHIN1, ETV7, EML4, PRF1, TERF2IP, RRP7A, UQCRQ, NBL1, S100A4, TMA7, STAT5A, ARLN, ARL6IP1, ISG15, SNRPE, CBLB, LGALS1, RASAL3, PARP14, OST4, COX6B1, NR4A2, CHST12, EZR, PHPT1, HSPE1, TOX, STAT3, KANSL1, DHX36, TAF1D, PMEPA1, KLRD1, PDCD1, FAM177A1, SHISA5, HSH2D, CTSW, NDUFA6, IKZF3, CFLAR, CLIC3, CHIC2, EIF5B, CEBPZ, LITAF, IFI35, IRF9, TNFAIP3, VAMP5, FNBP1, MICOS10, HINT1, TUBA4A, YWHAH, C12orf57, ZBED2, HNRNPH1, CWF19L2, COX14, CD2, CHORDC1, NDUFS5, CXCR6, RWDD1, UBL5, PPM1G, PDE4DIP, XAF1, LAG3, DDX18, NELL2, RBX1, SNRPD2, TRAT1, CD9, ZBTB1, TGFB1, AAK1, IFI44, TMX1, POLR2F, NOP10, LY6E, LAMP1, ANXA11, CREM, TNFSF4, SYNGR2, SEC62, TRAPPC2L, SP100, TBCA, HERC5, ROMO1, TRIM22, SQLE, ZBP1, GBP5, PHF11, RAB27A, ACP5, GPR174, LAP3, LEPROTL1, DDX60, PPP2R5C, IFITM3, MICOS13, MARCKSL1, CMTM6, PIM3, TXNDC17, SAT1, CD247, TRAF1, SOX4, WDR1, USP18, PRDX5, IL7R, JAML, REL, SP110, ANXA2, XRN1, PLPP1, COX6A1, HAVCR2, DRAP1, COX17, LSM7, GPR65, DUSP2, CKS1B, MX2, ALKBH5, TNIP3, COX5A, NEU1, SYT11, NCF4, TGIF1, HMGN1, BCL9L, FUT8, ARID5A, LDHB, LGALS9, MDH1, ARGLU1, BATF, KTN1, SEC11A, ADGRG1, PTPN22, HNRNPLL, KIR2DL4, ELF1, CNP, CD164, HPGD, AUTS2, SNRPG, TNFRSF25, CAMK4, EIF4A1, UBE2B, GGA2, POLR2I, APLP2, DHX30, POLR2L, TSTD1, IL9R, RNF19A, BLOC1S1, IFI6, GOLIM4, CKLF, CXCR4, GNG5, CNOT6L, VCAM1, CLK1, CSTB, TANK, UQCR11, CTLA4, SS18L2, RESF1, GZMB, PHLDA1, DHRS7, CSRNP1, SLIRP, RHOC

Column: mmc4.xlsx-5_Signature_-_Baseline_Samples-Unnamed_15
Genes (1245): IFI27L2, CNOT2, DR1, CAPN2, MRPL15, CFDP1, IDH3G, NDUFA12, RNF181, FLT3LG, LSM3, HIGD2A, CKAP2, UQCRH, PNRC1, OSTF1, IL2RB, ROCK1, MAPK1, COX20, YWHAQ, AKAP9, RNF10, ALOX5AP, OGT, MPG, PRDX3, FKBP4, SLC2A3, DYNC1H1, SNRPB2, LTAP1, ARGLU1, ISCA1, SOD2, CD28, AP2S1, PRDX6, YWHAB, CAMLG, AMD1, KLRD1, ABHD17A, DDT, IK, GLO1, USB1, RAP1B, RBM3, GPR65, PPM1G, TMC8, HNRNPL, DUSP2, UBE2D3, MICOS13, DBI, PARP4, RANBP2, MVP, RBX1, RNF139, RASA2, PSMC4, PRP4K, EIF1AX, TACC1, RNF138, AURKAIP1, ARHGAP4, ARLN, ATP1A1, SUMO1, MAEA, CD99, HLA-DPB1, CLK1, MCL1, PPP1R14B, GHITM, SSBP1, RGS2, NDUFA5, COPZ1, SRSF9, SMS, PLEKHJ1, ETF1, TMBIM1, SRP9, GOLGA4, HMGN4, MATK, ETHE1, FOSB, APMAP, STT3B, THEMIS, UBAC2, UBE2L3, COPS6, NR3C1, HMGB2, DNM2, GOLPH3, BIN1, NUDCD2, GNLY, DYNLL1, TXN, GYPC, CSRNP1, IFI16, TAGAP, CCDC59, GRB2, USO1, PRKX, AKIRIN2, TES, TPST2, PCBD1, HLA-DRB1, ADSL, KLF13, ITGB1, VPS13C, ZFP36L2, GPBP1, ZNF683, BUD31, PPP3CC, SLC75A1, CMC2, CCNL1, SUPT4H1, CSRP1, TBX21, WBP11, REL, C12orf75, C6orf62, FIBP, RAB18, PPP1R16B, SP100, LIME1, PDCD5, PYURF, COX7A2, P4HB, SRM, LSM6, RNH1, LMNB1, ALKBH7, PPP1R15A, GLIPR2, NRAS, RGS14, CMPK1, CHORDC1, TLE5, MYL12A, NDUFB5, TOP1, SH2D1A, APOBEC3G, CLIC1, LAG3, NAA38, TNFSF4, HLA-DPA1, RWDD1, NKG7, TBCC, BZW1, CAPZA2, FOXP1, CALR, TUBA1C, COPE, CALHM2, AFF4, PANK2, UTRN, CTSC, IKZF1, AP2M1, GPR68, CYRIB, CLIC5, GID8, CCNDBP1, KTN1, NOP56, ARPP19, ARPC1B, FIS1, CKS1B, PSMB1, TWF2, PRNP, SLC27A2, ICAM3, GZMH, TMF1, NDUFS7, SON, SF3A2, XRCC5, CSNK1D, DIAPH1, H4C3, XRN2, RSRP1, ZNF581, SH3KBP1, TNFSF9, ITGB7, MOB3A, SMDT1, PRKAR2A, MAP3K8, NDUFB4, CHST11, PHF20L1, MBNL1, TRA2B, KLF6, KHDRBS1, VAMP5, ERP29, ZNHIT1, CYTIP, ARAP2, RUNX3, NOP10, UBXN4, POMP, NFKB1, SLC4A7, IAH1, TNIP3, SHISA5, GDI2, RSL1D1, DYNLRB1, FBL, MTPN, ATP6V1F, RGS10, LGALS3, BST2, LSM5, ISG15, IQGAP2, FAM133B, FDFT1, UQCRC1, COPB1, TIMM17B, DENND2D, NDUFB6, TMED10, SAMD3, FKBP8, ITGB1BP1, CCM2, FBXW2, ANXA6, SDF2L1, GDE1, GCC2, DGCR6L, TNFRSF14, RAB8B, CDKN2A, ZNF644, SDHC, FNBP1, CD96, AOAH, ITM2A, RNF7, RORA, ACAP1, MFF, TIMMDC1, TAP1, DCK, MTIF3, TTC3, COMT, ZEB2, UQCRC2, HNRNPA3, METTL9, ECH1, LSM14A, GABARAPL1, CAPZA1, SRSF11, CD164, SDHD, ICOS, SIAH2, CMIP, EIF3H, NDUFS2, DOK2, LMAN2, XAF1, BPTF, GPI, CTSW, YTHDF2, HNRNPH3, YBX1, AKAP13, SLFN5, PRRC2C, GRAP2, SDHB, CYBA, RFTN1, LDLRAD4, ACP1, CDCA4, PRKACB, ZMYND11, HM13, ARPC4, G3BP2, LAMTOR5, GZMA, ZYX, TBCA, FBXO7, BCL11B, RBMS1, HMGN1, KPNA2, ZNF511, CELF2, CAST, IFITM3, CASP4, CYLD, PSMB2, CMTM7, YY1, MAX, PGLS, MGAT4A, ATRX, CASP3, LUC7L3, MSN, RAB27A, GTF3A, ARHGDIA, PRPF40A, PGK1, FKBP1A, MIF, VPS29, PAG1, GIMAP5, GBP1, NCOR1, SERBP1, UQCRQ, NDUFA13, ALDOA, MYH9, DUT, CYFIP2, PSME1, MZT1, ANAPC11, MAP1LC3B, SLA2, CDC37, TBC1D10C, GRK6, ZC3H12A, APBB1IP, TMEM9B, APOBEC3C, TRAPPC1, IFITM2, MYO1F, CD6, RNF213, KLRB1, NDUFAB1, SUPT3H, HOPX, BOLA3, SLIRP, XCL1, NDUFS6, STK4, NDUFV1, PITHD1, SELPLG, SLC25A46, NXT1, MIS18BP1, PPP1R18, WSB1, PSMC1, PSMD7, GPR25, OS9, H3-3A, CDC42SE1, UBE2D2, SF3B6, EIF3K, EIF4B, GLIPR1, PTPN4, MAPRE2, RANGRF, TSEN54, RNF125, EIF3D, DDX18, SYTL1, GZMK, RCAN3, NOSIP, RBM4, CD52, CCDC28A, DSTN, FKBP11, MT1G, EMC4, UBE2V2, TBCB, CLTA, ARL6IP5, PTRHD1, LGALS8, UBE2L6, TNFAIP3, FLOT2, ARL6IP4, IRF3, MYL12B, CKS2, PSMF1, HPS1, HLA-DQB1, AAK1, JTB, SUMF2, EVI2B, SNRNP200, NDUFB10, PERP, LYAR, CLIC3, EMC7, OGDH, ID2, HSPB1, WNK1, ITSN2, IQGAP1, STRAP, LDHB, TRAM1, MGP, VAMP8, EID1, METAP2, RTN4, RBIS, KLRG1, SLC1A4, SUN2, CD83, MRPL33, P2RY8, PHB1, RHEB, S100A6, HNRNPM, LRRFIP1, IFT25, RALY, PPDPF, GOPC, CD44, PPP2R5C, CDC25B, TIGIT, ARHGAP25, MAP2K3, ATF4, EIF3L, BIN2, TMOD3, ANXA2, LY6E, TOMM7, DNPH1, ANP32B, IFNGR1, IGBP1, EIF5B, ABI1, ARIH2, EIF3F, MED10, LSM7, COX6C, CPOX, UBL3, HNRNPLL, LRRFIP2, ZNF428, ARHGAP30, COMMD8, ASF1A, PTMS, SKAP1, HNRNPA0, PDCL3, RCSD1, TIPRL, FOXN3, SUB1, CYSTM1, ARRB2, SDCBP, CDK2AP2, CCDC167, PPIB, CCNH, NDUFS5, COX8A, SKA2, OLA1, LAMTOR4, NDUFB1, CD63, CNBP, ACAA1, SYNE1, ANP32A, MT1E, BAK1, SPCS3, SPP1, ITGAL, ENY2, TOR3A, ADA, PSMB6, ATM, PSMA3, SLC25A6, PLEKHF1, COXFA4, SYNE2, SH3GLB1, SYTL3, PPP1CB, PTPRC, KMT2A, IDH2, ANXA1, CARHSP1, MAP4K1, PHIP, HCST, SCAF11, SH3BGRL, NDUFB7, SCAMP2, SPN, LPCAT4, FOS, PPA1, BNIP2, PPP4R3A, VCP, ATF7IP, MAP4, NEDD8, COX5A, TGFBR2, NICOL1, MRPL36, GLUD1, TMA7, ARF5, URM1, LNPEP, N4BP2L2, METTL5, CCND3, PRMT2, EVL, ANKRD10, CCDC85B, NFE2L2, TSEN15, RAB8A, NDUFA6, PBXIP1, C1orf21, SSBP4, DHRS7, PDIA3, ERH, SRSF4, SMARCA2, NUP98, TMEM109, GET3, PSTPIP1, SCP2, SERINC1, BTG2, ASB2, POP4, CRIP1, FGFR1OP2, HDDC2, UQCRB, PCM1, BRD4, H2AC25, RAB2A, ATP6V1E1, RALGAPA1, EMP3, TERF2IP, HNRNPDL, PGAM1, HLA-DQA1, WDR1, HSPA1B, C9orf78, CD37, CST7, FDPS, BAZ1A, LITAF, POLR3GL, FYN, PLP2, NIPBL, AKNA, NDUFB9, RBMX, CD48, RASGRP1, EML4, NDUFC1, FNBP4, PRKAR1A, LSM8, BTN3A2, EZH2, B4GALT1, BSG, ZCRB1, UFM1, MPC1, DUSP1, CHCHD2, DEK, YTHDC1, TALDO1, PSMB9, RAB6A, CNOT6L, MYO1G, MYADM, PYCARD, SIGIRR, LASP1, JAML, TLN1, ARHGAP9, ARHGEF3, XPO1, CTSD, EEF2, PRPF38A, HMGN2, RAC1, LCK, JUNB, CAMK4, RNF166, PPP4C, TRAF3IP3, ARPC5, PRRC2B, ANKRD12, RAC2, TRA2A, CKLF, CSDE1, LSP1, RNASET2, ABLIM1, ST8SIA4, NECAP2, HADHA, BATF, H2AZ2, BDP1, HMGN3, WASF2, WAC, GUK1, CD70, IDI1, STUB1, MYCBP2, BHLHE40, MANF, HSPH1, ROMO1, OXA1L, TBCD, MACF1, NAMPT, ARL6IP6, NOP58, TMED3, PARP8, SERPINB9, CD82, SCML4, WIPF1, TKT, COX7B, MDH2, TECR, REST, ZFAND5, STARD7, PPP6C, CMTM3, UHMK1, SLC25A5, TMEM50A, TSPAN14, CD69, CTDSP1, DDX39A, GNG5, INSIG1, RAB5C, RECQL, NBAS, PRELID1, PARP1, CD53, TMEM106C, HNRNPC, OAT, POLR2G, MTDH, LSM4, BTN3A1, PLEK, SERINC3, RGCC, PPP1CC, CACYBP, MAGED2, PDIA4, NAA50, BAX, CD55, NIBAN1, BTN3A3, IRF2, MCM6, SRI, PPM1K, CDK17, GNG2, UBE2A, PRKCH, RNF34, ACTG1, SNRPD2, FAS, DEF6, CSNK1A1, PA2G4, LY9, IDS, VDAC2, CIB1, RBBP6, TMED5, TPM3, PDIA6, CCNI, GPSM3, UPP1, AMZ2, ENSA, CAPRIN1, CAPG, VDAC3, HCFC1R1, RHOH, EIF3M, ADH5, HNRNPUL1, PSMD8, ATP8A1, S100A11, COX7A2L, FRYL, COX6B1, FDX1, TOB1, EIF2S2, SSR2, PTGER4, AUTS2, OAS2, SDF4, HACD4, PNISR, TMEM123, TMED2, RUNX2, ITGA4, RAB29, KLRK1, ANKRD11, EOMES, LPXN, CITED2, STIP1, OPTN, TMEM230, NFKBIZ, HCLS1, DDX21, CDC42SE2, MLF2, MT1F, SMCHD1, ATP6V0D1, IL10RA, GNPTAB, CMC1, RABGGTB, RABIF, POLR2L, CHD2, TAOK3, NR4A3, LGALS1, VPS26B, MYL6, MECP2, LSM2, MGST3, SMC4, YWHAE, VASP, TGOLN2, PLAAT4, PIN1, SEPTIN6, HTATIP2, FAM53C, RNASEH2B, PDLIM2, NUCKS1, CCDC88C, MEAF6, HPRT1, MAZ, PPIA, SLC25A20, BBX, POLD4, ITGB2, PWP1, EIF4H, RBCK1, PLAAT3, OCIAD2, CD47, DOCK8, IL4R, S100A10, CXCR4, POLR2F, GLG1, SNX3, TRABD, ABI3, MT1X, ST3GAL1, TAGLN2, EMD, MACROH2A1, APOL6, UXS1, EIF3A, SQSTM1, ADD3, GZMM, CALCOCO2, DNASE2, COMMD7, CDCA7, UBL5, DCXR, MAGOH, ILF3, AP1M1, HLA-DMA, PSMB8, TMCO1, CD5, ARF6, YME1L1, GALM, ERAP2, ARL4C, CLDND1, GLRX3, SPSB3, DDX3X, LMNA, MZT2B, BORCS6, RESF1, ADAR, PPP1CA, CNOT7, ADAM8, TMEM147, PFDN4, CEBPZ, UBE2I, PIK3R1, PER1, JMJD1C, PTBP3, GATA3, CAPZB, DDOST, COX16, NDUFA3, MRPL37, ANKRD44, OSTC, PDCD10, LCP1, KDELR1, MRPL41, EMB, SFPQ, SYTL2, XRCC6, ABHD14B, CDKN1A, S1PR4, IL2RG, STAT4, NAA10, TMEM219, ARL2BP, SMARCA5, VDAC1, ABRACL, EIF5A, PYHIN1, SPG21, NUBP2, TC2N, ATP1B3, BBLN, IER2, RBM25, CAP1, TAF7, SSB, STK10, PTP4A2, ZNF800, GTF2E2, PPP1R10, INO80E, FNTA, ACTR2, GZMB, ENO1, TNFAIP8, MPC2, AHNAK, FLNA, AIP, CNPY3, GMFG, SHMT2, UBE3A, NKTR, EIF3E, UQCR11, SLC38A1, CHD1, ZC3HAV1, FLI1, PHF11, ABCF1, CHMP4A, POLR1D, ITGA1, PRDX5, MAPRE1, USP15, CCDC90B, TRAF3, HNRNPU, CHMP5, MZT2A, CEP350, PTK2B, ACTN4, NAP1L4, MAT2A, CD247, FOSL2, KXD1, NAP1L1, STAT1, PTBP1, PDE7A, DGUOK, APRT, BRK1, RDH11, CDC42EP3, FXYD5, NFATC3, SNRPG, PTPN22, HMGA1, UBL7, RBBP4, APOBEC3H, PRKRA, POLR2A, FERMT3, BCL2L11, LAT, ATP6V1G1, SEMA4D, PSMA7, GNAI3, GYG1, YBX3, TPM4, INPP5D, PITPNC1, KMT2E, SP140, SAMHD1, NDUFA1, PLEKHA2, NDUFB2, PSMA4, DHX36, EIF3J, CCND2, CD27, DRAP1, ADGRE5, VPS28, PKM, STX10, HSH2D, CD2, FMNL1, PSMA1, DYNLT1, SMG1, HAGH, HSP90B1, EIF4G2, RAP1A, CBX3, TAPBP, CLNS1A, HLA-DRB5, CD58, NDUFB3, THRAP3, HLA-DRA, PET100, ITK, TBC1D1, ZFAND6, PHF20, EWSR1, CCDC107, CANX, ATP6V0B, MICOS10, CBLB, SLC38A2, ARID5B, NCF1, LEPROTL1, CYTH1, HDAC1, PNKD, ARHGDIB, PPP1R11, HNRNPH1, SRSF3, AP2B1, CDKN1B, PDCD4, PHB2, KRT10, ARPC2, SRP19, TNIP1, NDUFA2, TMEM165, SSR1, NDUFS8, PDE4D, PSMC5, CORO1A, CLEC2B, DDX46, GPR15, PDE4B, XCL2, PABPC1, UBQLN1, MRPS34, DCTN2, PRDX2, SF3B1, GPR183, DDX6, VIM, F2R, XBP1, ERGIC3, PNP, SNF8, WAS, DAZAP2, HLA-F, PSMA6, SLC25A3, SEC61G, IRAG2, SNRPF, CASP1, STAU1, NFATC2, KPNB1, SS18L2, PAIP2, YWHAZ, SNRPB, SF3B5, BCLAF1, BRD2, TYW3, PCBP1, MORF4L1, IL16, OSBPL8, ACTR3, DERL1, SNRPA, SPPL2A, RAB11A, VPS37B, MRPL11, COX6A1, LAMTOR2, TESC, HLA-DQA2, CALM3, ACP5, TRAT1, TUBB, USP36, FHIP2A, MT2A, SSNA1, SFXN1, SEC11A, CSTB, SPOCK2, CTSA, SEPTIN9, RAB14, VAPA, ZNF207, EFHD2, ATP2B4, JUND, HSPA1A, PGM1, OST4, EIF4A1, SURF4, ITM2C, ANXA11, REEP5, SLC25A24, GNAS, MIDN, CPD, ARPC3, RBM39, PBX4, NUDT4, SRSF5, RBL2, S100A4, TSPO, RABGAP1L, HMOX2
